Paper: PMC11891719
Gene lists read by software from the paper's tables and supplementary files (Rummagene). Names were converted to human gene symbols, whatever the organism studied; row order is not kept.

Column: mmc2.xlsx-S2_Epi_cluster_FindAllmarker-Unnamed_6
Genes (2472): A2M AAK1 ABCB1 ABCC3 ABCE1 ABHD14B ABHD17C ABHD2 ABHD3 ABLIM1 ACAA2 ACADVL ACAP2 ACAT2 ACBD3 ACBD5 ACIN1 ACOT13 ACP1 ACSL3 ACSL5 ACSM3 ACTB ACTG1 ACTL6A ACTN4 ACTR2 ACTR3 ACYP1 ADAM10 ADAM15 ADAM28 ADAM8 ADAM9 ADAMTS10 ADAP1 ADAR ADCY5 ADD3 ADGRF1 ADGRG6 ADH1C ADIPOR1 ADIRF ADISSP ADPRS ADSS2 AFG3L2 AGO2 AGPAT2 AGR2 AGR3 AGT AHCY AHI1 AHNAK AHNAK2 AHR AHSA1 AIDA AIMP1 AK4 AKAP1 AKAP11 AKAP12 AKAP13 AKAP7 AKAP9 AKR1B1 AKR1B10 AKR1C1 AKR1C2 AKR1C3 AKR7A3 ALCAM ALDH1A1 ALDH1A3 ALDH3A1 ALDH3B1 ALDH7A1 ALDOB ALDOC ALG3 ALKAL2 ALOX5 ALOX5AP ALYREF AMBP AMN AMOTL1 AMY2A ANAPC11 ANG ANKIB1 ANKRD11 ANKRD12 ANKRD36C ANKRD37 ANLN ANO1 ANP32A ANP32B ANP32E ANPEP ANTKMT ANTXR2 ANXA1 ANXA10 ANXA11 ANXA13 ANXA2 ANXA3 ANXA4 ANXA5 AOC1 AP1S1 AP2B1 AP2S1 AP3S1 APBB1 APCS APEX1 APLP2 APOC1 APOE APOL1 APP APRT AQP1 AQP3 ARC ARCN1 AREG ARF1 ARF4 ARF6 ARFGAP3 ARGLU1 ARHGAP11A ARHGAP18 ARHGAP21 ARHGAP27 ARHGAP32 ARHGAP5 ARHGEF12 ARHGEF35 ARHGEF38 ARID4B ARID5A ARL14 ARL4A ARL4C ARL6IP1 ARL6IP5 ARLN ARPC1A ARPC1B ARPC2 ARPC5 ARPC5L ASAH1 ASAP2 ASF1B ASH1L ASPH ASPHD1 ASPM ASRGL1 ASS1 ASXL1 ATAD2 ATAD5 ATF3 ATF4 ATG101 ATIC ATL3 ATOX1 ATP1A1 ATP1B1 ATP1B3 ATP2A3 ATP2B4 ATP5F1A ATP5F1C ATP5F1D ATP5F1E ATP5IF1 ATP5MC1 ATP5MC2 ATP5MC3 ATP5ME ATP5MF ATP5MG ATP5MJ ATP5MK ATP5PB ATP5PD ATP5PF ATP5PO ATP6AP2 ATP6V0A1 ATP6V0B ATP6V0C ATP6V0D1 ATP6V1B2 ATRX ATXN10 ATXN2L AURKA B2M B3GNT3 B3GNT5 B4GALT4 B4GALT5 BACE2 BAG1 BAG3 BAIAP2 BAIAP2L1 BANF1 BARD1 BARX2 BASP1 BAZ1B BBC3 BBX BCAS1 BCAS2 BCL10 BCL2L1 BCL3 BCLAF1 BECN1 BEX1 BEX2 BEX3 BEX4 BEX5 BHLHE40 BICD1 BIK BIRC5 BLCAP BLOC1S1 BLOC1S2 BLVRB BMP4 BMPR2 BNIP3L BNIP5 BPNT2 BPTF BRCA1 BRCA2 BRCC3 BRD7 BRI3BP BRK1 BROX BSG BTG1 BTG2 BTN3A2 BUB3 BUD23 BZW1 BZW2 C11orf68 C11orf96 C12orf75 C19orf12 C19orf33 C1GALT1 C1QA C1QB C1QBP C1R C1S C3 C3orf52 C5AR1 C5orf46 C6 C6orf132 C8orf33 CA2 CA9 CACYBP CADM1 CALM1 CALM2 CALM3 CALR CALU CAMK2D CAMK2N1 CANT1 CANX CAP1 CAPN2 CAPN5 CAPN8 CAPNS1 CAPRIN1 CAPZA1 CAPZB CARD19 CASK CAST CAV1 CAV2 CAVIN1 CAVIN3 CBR1 CBX1 CBX3 CBX6 CCDC186 CCDC34 CCDC47 CCDC57 CCDC68 CCDC88A CCK CCL15 CCL2 CCL20 CCL28 CCN1 CCN2 CCNA2 CCNB1 CCNB2 CCND1 CCNG2 CCNI CCNL1 CCPG1 CCT3 CCT4 CCT5 CCT6A CCT7 CCT8 CD164 CD2AP CD320 CD44 CD46 CD55 CD59 CD63 CD74 CD81 CD82 CD83 CD99 CDA CDC20 CDC42 CDC42BPA CDC42EP1 CDC42EP2 CDC50B CDC6 CDCA5 CDCA7 CDCP1 CDH1 CDH6 CDHR2 CDHR5 CDK1 CDK6 CDKN1A CDKN2A CDKN3 CDT1 CEACAM1 CEACAM5 CEACAM6 CEACAM7 CEBPB CEBPG CEL CELA2A CELA2B CELA3A CELA3B CEMIP CENPE CENPF CENPH CENPK CENPM CENPU CENPV CENPW CENPX CEP350 CEP55 CEP57 CERS6 CES1 CES2 CFAP68 CFB CFH CFI CFL1 CFL2 CFLAR CFTR CGN CHCHD10 CHCHD3 CHD4 CHEK1 CHML CHMP1B CHMP2B CHMP4C CHORDC1 CHP1 CHPF CHRAC1 CIAO2B CIB1 CIMAP1B CIRBP CISD1 CISD2 CISD3 CITED4 CKAP2 CKB CKS1B CKS2 CLCF1 CLCN3 CLDN1 CLDN10 CLDN12 CLDN15 CLDN18 CLDN2 CLDN23 CLDN3 CLDN4 CLDN7 CLIC3 CLIC4 CLIC5 CLINT1 CLNS1A CLPS CLSPN CLSTN1 CLTB CLTC CLU CLUH CMBL CMC2 CMPK1 CMSS1 CMTM6 CMTM7 CNBP CNN3 COA3 COA4 COA6 COL17A1 COL18A1 COL1A1 COL1A2 COL4A1 COL4A2 COL6A1 COMMD6 COMTD1 COPA COPS9 CORO1C CORO2A COTL1 COX17 COX4I1 COX5A COX5B COX6A1 COX6B1 COX6C COX7A1 COX7A2 COX7B COX7C COX8A COXFA4 COXFA4L2 COXFA4L3 CPA1 CPA2 CPB1 CPD CPE CPEB2 CPM CPNE3 CRABP2 CRB3 CREB3L1 CREB5 CREBRF CREBZF CREM CRIP1 CRISP3 CRP CRY1 CRYAB CRYL1 CSDE1 CSE1L CSF1 CSNK1A1 CSNK2A1 CSRNP1 CSRP1 CSRP2 CST3 CST6 CSTB CTBP2 CTDSPL CTNNA1 CTRB1 CTRB2 CTRC CTSB CTSC CTSD CTSE CTSF CTSL CTSS CTSZ CTTN CUEDC2 CUTA CUX1 CUZD1 CX3CL1 CXADR CXCL1 CXCL14 CXCL16 CXCL2 CXCL3 CXCL5 CXCL6 CXCL8 CXCR4 CYB5A CYBA CYC1 CYCS CYP2S1 CYP3A5 CYP4F3 CYP51A1 CYRIB CYS1 CYTH2 DAAM1 DAP3 DAPK3 DAPL1 DARS1 DBF4 DBI DBNDD2 DCBLD2 DCDC2 DCTN2 DCTN6 DCTPP1 DCXR DDOST DDR1 DDT DDX18 DDX21 DDX39B DDX46 DDX5 DDX6 DDX60 DEFB1 DEK DEPP1 DERL1 DGAT1 DGKH DGUOK DHCR7 DHFR DHRS7 DHRS9 DHX36 DIAPH1 DIAPH2 DIAPH3 DKC1 DKK1 DMBT1 DMKN DNAJA1 DNAJA4 DNAJB1 DNAJB11 DNAJC1 DNAJC10 DNAJC15 DNAJC2 DNAJC21 DNAJC3 DNAJC7 DNAJC9 DNM2 DNMT1 DNPEP DNPH1 DOK5 DPYSL2 DRAP1 DSC2 DSEL DSG2 DSP DST DSTN DTL DTYMK DUOX2 DUOXA2 DUSP1 DUSP14 DUSP2 DUSP5 DUSP6 DUSP8 DUT DYNC1I2 DYNC1LI2 DYNC2H1 DYNC2I1 DYNC2I2 DYNLL1 DYNLRB1 DYNLT1 DYNLT3 E2F1 EBAG9 EBNA1BP2 EBP EBPL ECHS1 ECM1 ECT2 EDN1 EEF1A2 EEF1B2 EEF1D EEF1G EEF2 EFCAB14 EFEMP1 EFHD2 EFNA1 EFNB1 EFNB2 EFR3A EGLN1 EGLN3 EGR1 EGR3 EHD1 EHF EI24 EID1 EIF1 EIF1AX EIF1B EIF2A EIF2AK1 EIF2AK2 EIF2S2 EIF2S3 EIF3A EIF3E EIF3H EIF4A1 EIF4A2 EIF4EBP1 EIF5A EIF5B EIF6 ELL2 ELOC ELOVL1 EMB EMC6 EML4 EMP1 EMP2 EMP3 ENC1 ENDOD1 ENO1 ENO2 ENSA ENY2 EPB41L1 EPB41L2 EPCAM EPHA2 EPHB6 EPRS1 EPS8 EPS8L1 ERBB3 ERBIN EREG ERG28 ERGIC1 ERH ERLEC1 ERN2 ERO1A ERP29 ERRFI1 ERV3-1 ESRP1 ESYT2 ETFA ETFB ETNK1 ETS1 ETV4 EVA1B EXOSC8 EZH2 EZR F11R F12 F2RL1 F3 FA2H FABP5 FAM110B FAM111A FAM111B FAM114A1 FAM120A FAM120AOS FAM133B FAM13A FAM162A FAM229B FAM3C FAM3D FAM91A1 FANCI FASN FAU FBL FBXO2 FDPS FEN1 FER1L6 FERMT1 FERMT2 FGD4 FGF19 FGFR1 FGFR3 FGGY FHIT FHL2 FIBP FILIP1L FJX1 FKBP10 FKBP1A FKBP2 FLNA FLNB FLRT2 FNBP1L FNDC3B FOLR1 FOS FOSB FOSL1 FOXM1 FOXO3 FOXP1 FOXQ1 FSCN1 FSTL1 FSTL3 FTL FUCA2 FUNDC2 FUS FUT3 FXYD2 FXYD3 FXYD5 G3BP1 G3BP2 GABARAPL1 GABARAPL2 GADD45A GADD45GIP1 GAL GALE GALNT1 GALNT3 GALNT4 GALNT5 GALNT7 GAMT GAPDH GART GAS6 GATAD1 GC GCC2 GCG GCNT3 GCSH GDF15 GFPT1 GFUS GGCT GGT1 GID8 GINS2 GIPC1 GJA1 GJB3 GLA GLG1 GLIPR1 GLO1 GLRX5 GLUL GMCL1 GMDS GMPR GMPS GNAQ GNAS GNB1 GNG11 GNG5 GOLGA4 GOLGA8B GOLGB1 GOLIM4 GOLM1 GOLM2 GP2 GPATCH4 GPC1 GPI GPNMB GPR160 GPR183 GPRC5A GPT2 GPX2 GPX4 GSN GSPT1 GSTA1 GSTM3 GSTO1 GSTP1 GTF2A2 GTF2B GTF2I GTF3A GTF3C6 GUK1 GULP1 GYPC H1-0 H1-10 H1-2 H1-3 H1-4 H2AC25 H2AC6 H2AJ H2AZ1 H2AZ2 H2BC11 H2BC5 H3-3A H3-3B H4C3 HACD2 HACD3 HAPSTR1 HAT1 HBB HBEGF HDAC1 HDAC2 HDGF HDLBP HEBP2 HELLS HEPH HES1 HES4 HHEX HIF1A HIGD1A HIGD2A HINT1 HIPK2 HIVEP2 HK2 HLA-A HLA-B HLA-C HLA-DPA1 HLA-DPB1 HLA-DQA1 HLA-DQA2 HLA-DQB1 HLA-DRA HLTF HM13 HMGA1 HMGB1 HMGB2 HMGB3 HMGCS1 HMGN1 HMGN2 HMGN3 HMMR HMOX1 HNRNPA1 HNRNPA2B1 HNRNPA3 HNRNPAB HNRNPD HNRNPDL HNRNPF HNRNPM HNRNPR HNRNPU HOMER2 HOOK2 HOOK3 HP1BP3 HPGD HPRT1 HRAS HS3ST1 HSD11B2 HSD17B11 HSD17B12 HSD17B2 HSP90AA1 HSP90AB1 HSP90B1 HSPA1A HSPA1B HSPA5 HSPA6 HSPA8 HSPB8 HSPD1 HSPE1 HSPG2 HSPH1 HTATIP2 HTATSF1 HYOU1 IAH1 IARS2 ICA1 ICAM1 ICMT ID1 ID4 IDH1 IDH2 IDI1 IDS IER2 IER3 IER5 IER5L IFI27 IFI6 IFITM2 IFNAR1 IFNGR2 IFRD1 IFT172 IFT25 IFT57 IGF2BP2 IGFBP2 IGFBP3 IGFBP4 IGFBP6 IGFBP7 IK IL11 IL13RA1 IL1R1 IL1R2 IL1RAP IL1RN IL2RG IL32 IL6ST ILF2 ILF3 IMMT IMP3 IMPA2 IMPDH2 INHBA INO80C INPP4B INS INSIG1 INSR IQGAP2 IQGAP3 IRAK2 IRF2BP2 ISG15 ISG20 ISOC2 ISYNA1 ITGA2 ITGA3 ITGA5 ITGA6 ITGAX ITGB1 ITGB1BP1 ITGB4 ITGB8 ITIH5 ITPKC ITPR3 ITPRID2 ITPRIPL2 JCAD JCHAIN JMJD6 JPT1 JSRP1 JTB JUN JUNB JUND JUP KCNE3 KCNJ15 KCNJ16 KCNK1 KCNK6 KCNMA1 KCNN4 KDELR1 KDELR2 KDELR3 KDM5B KDM6B KDM7A KHDRBS1 KIF12 KIF20B KIF4A KIF5B KIF9 KIFC3 KLC3 KLF10 KLF3 KLF4 KLF6 KLHL23 KLHL24 KLK1 KLK10 KLK11 KLK6 KLK7 KLK8 KMT2A KMT2E KNL1 KNOP1 KPNB1 KRAS KRT16 KRT17 KRT18 KRT19 KRT23 KRT6B KRT7 KRT8 KRT80 KRTAP1-1 KRTAP2-3 KTN1 LAMA3 LAMB3 LAMC2 LAMP2 LAMTOR5 LAP3 LAPTM4A LAPTM4B LAPTM5 LARP6 LARS1 LASP1 LCN2 LDAF1 LDHA LEFTY1 LEMD1 LEPROTL1 LGALS1 LGALS2 LGALS3 LGALS3BP LGALS4 LIF LIMA1 LIMS1 LIPH LITAF LLGL2 LMAN1 LMAN2 LMCD1 LMNA LMNB1 LMNB2 LMO4 LMO7 LNPEP LNPK LPCAT4 LPGAT1 LPIN2 LPP LRATD2 LRMDA LRP1 LRP10 LRPPRC LRRC1 LRRC8A LRRFIP1 LRRFIP2 LSM12 LSM2 LSM3 LSM4 LSM5 LSM7 LSR LTAP1 LTBP3 LUC7L3 LURAP1L LY6D LY6E LY6K LYPLA1 LYZ MACC1 MACF1 MACROD2 MACROH2A1 MAD1L1 MAD2L1 MAF1 MAFF MAGED2 MAGOHB MAGT1 MAL2 MALL MAOA MAP1LC3B MAP1S MAP2K3 MAP3K12 MAP3K13 MAP3K14 MAP3K2 MAP3K20 MAP7D1 MAPKAPK2 MAPRE1 MARCKSL1 MAST4 MAZ MBNL2 MBOAT2 MCAM MCL1 MCM2 MCM3 MCM4 MCM5 MCM6 MCM7 MCRIP1 MCRIP2 MDH1 MDH2 MDK MECOM MET METRN METTL26 METTL27 METTL9 MFGE8 MFSD6 MGAT1 MGAT5 MGLL MGP MGST1 MGST2 MIA MIB1 MICOS10 MIDN MIF MIMS2 MINDY2 MIS18A MIS18BP1 MISP MKI67 MKNK1 MKNK2 MLEC MLF1 MLF2 MLPH MMADHC MMP1 MMP15 MMP23B MMP28 MMP7 MOB1A MORF4L1 MPC2 MPHOSPH8 MPST MPZL2 MRFAP1 MROH6 MRPL11 MRPL12 MRPL13 MRPL14 MRPL20 MRPL21 MRPL22 MRPL24 MRPL3 MRPL32 MRPL33 MRPL34 MRPL36 MRPL4 MRPL41 MRPL47 MRPL51 MRPL52 MRPL54 MRPS10 MRPS21 MRPS33 MRPS34 MRPS35 MRPS5 MRTFA MRTO4 MSH6 MSI2 MSLN MSMB MSMO1 MT-ATP6 MT-ATP8 MT-CO1 MT-CO2 MT-CO3 MT-ND2 MT-ND3 MT-ND4 MT-ND4L MT-ND5 MT1A MT1E MT1F MT1G MT1H MT1M MT1X MT2A MTDH MTHFD1 MTIF3 MTLN MTPN MTUS1 MUC1 MUC12 MUC13 MUC16 MUC17 MUC20 MUC3A MUC4 MUC5AC MUC5B MUC6 MUCL3 MXD1 MXI1 MXRA7 MYADM MYBL2 MYC MYEOV MYH14 MYH9 MYL12A MYL12B MYL6 MYL6B MYL9 MYO1B MYO5B MYO6 MYOF MZT1 MZT2A MZT2B N4BP1 N4BP2L2 NAA38 NAA50 NACA NAMPT NAP1L1 NAPA NAPG NAPRT NASP NAXE NBDY NBL1 NBR1 NCAM1 NCAPD2 NCAPD3 NCKAP1 NCOA7 NDRG1 NDUFA1 NDUFA11 NDUFA13 NDUFA2 NDUFA3 NDUFA6 NDUFA7 NDUFAB1 NDUFB1 NDUFB10 NDUFB11 NDUFB2 NDUFB3 NDUFB4 NDUFB8 NDUFB9 NDUFC1 NDUFC2 NDUFS5 NDUFS6 NDUFS7 NDUFS8 NDUFV2 NEB NEBL NECTIN2 NECTIN4 NEDD4L NEDD9 NEK7 NET1 NEURL1 NEURL3 NFE2L1 NFE2L3 NFIA NFKB1 NFKB2 NFKBIA NHERF2 NHP2 NIBAN2 NICOL1 NIFK NINJ1 NKTR NME1 NME2 NME3 NMU NNMT NOLC1 NOP16 NOP53 NOP58 NOTCH3 NPDC1 NPEPPS NPM1 NPTN NQO1 NR0B2 NR1H4 NR2F2 NR2F6 NR4A1 NR5A2 NRP2 NSA2 NSD2 NSD3 NT5C NT5C3A NT5DC2 NT5E NTN4 NTS NUAK2 NUBP2 NUCKS1 NUCLEOLIN NUDCD1 NUDCD2 NUDT1 NUDT15 NUDT4 NUDT8 NUF2 NUFIP2 NUP153 NUP37 NUPR1 NUSAP1 OAF OAS1 OAZ1 OCIAD2 OLA1 OLFM4 ONECUT2 ONECUT3 ORC6 ORMDL2 OSBPL1A OSER1 OSGIN2 OST4 OXR1 P4HA1 P4HA2 P4HB PA2G4 PABPC1 PADI1 PAFAH1B2 PAFAH1B3 PAG1 PAICS PAK2 PAM PANK3 PAQR8 PARD6B PARK7 PARP1 PARP14 PARP4 PBLD PBX3 PCBD1 PCBP2 PCDH1 PCDH7 PCLAF PCMTD1 PCNA PCSK1N PDAP1 PDCD4 PDCD5 PDCD6 PDCD6IP PDGFA PDGFB PDGFD PDIA2 PDIA3 PDIA4 PDIA6 PDK4 PDLIM1 PDLIM3 PDLIM4 PDZD8 PDZK1IP1 PEBP1 PER1 PERP PET100 PFDN2 PFDN5 PFN1 PGAM1 PGC PGK1 PGM2L1 PGP PHACTR2 PHACTR3 PHB1 PHB2 PHF14 PHF20L1 PHGDH PHGR1 PHLDA1 PHLDA2 PHLDA3 PHLDB2 PHPT1 PI3 PIAS1 PICALM PIGR PIK3C2G PIM3 PITX1 PKHD1 PKIB PKIG PKM PKN2 PKP3 PKP4 PLA2G10 PLA2G1B PLA2G2A PLAAT2 PLAAT3 PLAC8 PLAT PLAU PLAUR PLBD1 PLCXD2 PLEC PLEK2 PLEKHA1 PLEKHA5 PLEKHM2 PLEKHO1 PLIN2 PLOD1 PLOD3 PLP2 PLPP2 PLS1 PLS3 PLXNB1 PMEPA1 PNISR PNLIP PNLIPRP1 PNN PODXL POF1B POLD2 POLE3 POLR1G POLR2A POLR2F POLR2H POLR2I POLR2L POLR3K POMP POP4 POP7 PPA1 PPCS PPDPF PPFIA1 PPIA PPIB PPIF PPIG PPIH PPL PPM1G PPP1CA PPP1CC PPP1R10 PPP1R12C PPP1R14B PPP1R15A PPP1R1B PPP2R5A PPP2R5E PPP3CA PPY PRAP1 PRC1 PRDX1 PRDX2 PRDX3 PRDX4 PRDX5 PRELID1 PRELID3B PRKCI PRKDC PRMT1 PRNP PROSER2 PRPF40A PRPF6 PRR13 PRR15L PRRC2C PRSS1 PRSS2 PRSS21 PRSS22 PRSS3 PRXL2A PSAP PSCA PSIP1 PSMA2 PSMA3 PSMA4 PSMA6 PSMA7 PSMB1 PSMB2 PSMB3 PSMB8 PSMB9 PSMD1 PSMD2 PSMD9 PSME2 PSMG3 PSORS1C2 PTBP1 PTBP3 PTGDS PTGES3 PTGS2 PTK2 PTK6 PTMA PTMS PTP4A2 PTPN12 PTPRF PTTG1 PTTG1IP PXDC1 PYCARD PYCR1 PYGB QSOX1 RAB11A RAB11FIP1 RAB14 RAB21 RAB22A RAB25 RAB27B RAB2A RAB32 RAB3B RAB40B RAB6A RAB8B RAB9A RABGAP1L RABL6 RAC1 RAD18 RAD21 RAD23A RAD51AP1 RALA RALBP1 RAMP1 RAN RANBP1 RAP1GAP RASD1 RASGRP3 RASSF1 RASSF4 RASSF6 RASSF8 RB1CC1 RBBP4 RBBP7 RBCK1 RBM25 RBM3 RBM39 RBM8A RBMS1 RBP1 RBP4 RBPJ RBPMS RBX1 RCAN1 RCN2 RDH10 RDH11 REC8 REEP3 REG1A REG1B REG3A REG3G REG4 RELB RESF1 REXO2 RFC2 RFC4 RGCC RGS1 RGS3 RHOA RHOB RHOC RHOD RHPN2 RIF1 RIOK3 RIPK2 RIPK4 RMND5A RNASEH2B RNASET2 RND1 RND3 RNF103 RNF128 RNF13 RNF130 RNF141 RNF149 RNF19B RNF213 RNF39 RNMT ROCK1 ROMO1 RPA2 RPA3 RPL10 RPL10A RPL11 RPL12 RPL13 RPL13A RPL15 RPL17 RPL18 RPL18A RPL21 RPL22L1 RPL23A RPL24 RPL26 RPL27 RPL27A RPL28 RPL29 RPL3 RPL31 RPL32 RPL34 RPL35 RPL35A RPL36 RPL36AL RPL37 RPL37A RPL38 RPL39 RPL4 RPL41 RPL5 RPL6 RPL7A RPL7L1 RPL8 RPL9 RPLP0 RPLP1 RPLP2 RPN1 RPN2 RPS10 RPS12 RPS13 RPS14 RPS15 RPS18 RPS19 RPS2 RPS20 RPS21 RPS23 RPS24 RPS25 RPS27 RPS27A RPS27L RPS28 RPS29 RPS3 RPS3A RPS4X RPS4Y1 RPS7 RPS8 RPS9 RPSA RRAD RRAS RRAS2 RRBP1 RRM1 RRM2 RRP7A RSBN1L RSF1 RSL1D1 RSRC1 RTKN2 RTN3 RTN4 RUVBL1 S100A10 S100A11 S100A13 S100A14 S100A16 S100A2 S100A4 S100A6 S100A9 S100P SAA1 SAA2 SACK1G SAE1 SAMD9 SAP18 SAP30BP SAPCD2 SARAF SAT1 SAT2 SAV1 SBDS SC5D SCAMP1 SCAMP2 SCARB2 SCCPDH SCD SCD5 SCEL SCGB3A1 SCIN SCP2 SCTR SDC1 SDC4 SDCBP SDCBP2 SDHAF3 SDR16C5 SDS SEC11A SEC61B SEC61G SEC62 SELENBP1 SELENOK SELENOS SEM1 SEMA3B SEMA3C SEPHS2 SEPTIN2 SEPTIN7 SERBP1 SERF2 SERINC1 SERINC2 SERINC3 SERINC5 SERPINA1 SERPINA3 SERPINA4 SERPINA5 SERPINA6 SERPINB1 SERPINB2 SERPINB5 SERPINB9 SERPINE1 SERPINE2 SERPING1 SERPINH1 SERTAD1 SESTD1 SET SF3B2 SF3B5 SFN SFRP5 SFTA2 SFXN1 SGCE SGK1 SGMS2 SGO1 SGPP2 SH3BGRL2 SH3BGRL3 SH3KBP1 SHC2 SHROOM3 SINHCAF SKA2 SKAP2 SLBP SLC12A2 SLC16A1 SLC16A3 SLC16A7 SLC19A3 SLC20A1 SLC25A3 SLC25A37 SLC25A39 SLC25A5 SLC25A6 SLC2A1 SLC2A4RG SLC30A1 SLC30A2 SLC34A2 SLC35A3 SLC35E1 SLC39A1 SLC39A10 SLC39A14 SLC39A4 SLC3A1 SLC3A2 SLC40A1 SLC44A1 SLC44A4 SLC4A4 SLC50A1 SLC5A3 SLC6A14 SLC6A20 SLC6A8 SLC7A11 SLCO4A1 SLIRP SLK SLPI SLTM SMAD3 SMARCA5 SMARCC1 SMARCE1 SMC1A SMC2 SMC3 SMC4 SMC6 SMDT1 SMIM14 SMIM22 SMIM24 SMIM26 SMIM31 SMOX SMS SNCG SNRPA SNRPB SNRPC SNRPD1 SNRPD2 SNRPD3 SNRPE SNRPF SNRPG SNRPN SNW1 SNX5 SNX6 SNX9 SOD1 SOD2 SOD3 SON SORD SORL1 SOX4 SP100 SPAG7 SPATS2L SPCS2 SPHK1 SPINK1 SPINT1 SPINT2 SPOPL SPP1 SPR SPRR1B SPRR2A SPRR3 SPSB1 SPSB3 SPTBN1 SPTY2D1 SQLE SQSTM1 SRD5A3 SRF SRGN SRI SRM SRP14 SRP72 SRP9 SRPK1 SRPRA SRRM1 SRRM2 SRRT SRSF10 SRSF3 SRSF9 SSB SSBP1 SSR3 SSR4 SSRP1 SST ST13 ST14 ST3GAL1 STAG2 STARD10 STARD13 STAU1 STEAP1 STEAP2 STEAP4 STK17A STK24 STK39 STMN1 STOM STS SUB1 SUCLG2 SUCO SULT1C2 SUMO1 SUMO2 SUMO3 SUN1 SUN2 SUPT16H SUZ12 SVIP SYAP1 SYCE1L SYCN SYNC SYNCRIP SYNE1 SYNE2 SYNGR1 SYNGR2 SYNJ2 SYPL1 SYT13 SYTL2 TACC2 TACC3 TACSTD2 TAF15 TAF1D TAF7 TAGLN TAGLN2 TALDO1 TAMALIN TAOK1 TAOK3 TAP1 TAPBP TATDN1 TAX1BP1 TAX1BP3 TBCA TBL1XR1 TCAF1 TCEA1 TCEAL9 TCF25 TCF7L2 TCIM TCN1 TCOF1 TCP1 TDP2 TEN1 TENT5A TESC TFAM TFF1 TFF2 TFF3 TFPI2 TFRC TGFB1 TGM2 TGOLN2 THBS1 THEM6 THOC2 THOC3 THRAP3 TIMCC TIMM10 TIMM13 TIMM8B TIMP1 TIMP2 TJP1 TK1 TKT TLE1 TLE2 TLE5 TLN1 TM4SF1 TM4SF4 TM4SF5 TM9SF2 TM9SF3 TMA7 TMBIM1 TMBIM4 TMBIM6 TMC5 TMC6 TMCO1 TMED10 TMED3 TMED4 TMED7 TMEM106B TMEM115 TMEM120B TMEM123 TMEM141 TMEM14A TMEM158 TMEM160 TMEM165 TMEM167A TMEM176A TMEM176B TMEM181 TMEM238 TMEM248 TMEM258 TMEM265 TMEM37 TMEM45B TMEM50A TMEM54 TMEM65 TMEM87A TMEM97 TMF1 TMOD3 TMPO TMPRSS4 TMSB4X TMT1A TNFAIP2 TNFAIP3 TNFRSF10B TNFRSF11B TNFRSF12A TNFRSF21 TNFRSF6B TNFSF9 TNIP1 TNNT1 TNRC6B TNS1 TNS4 TOB1 TOMM20 TOMM40 TOMM6 TOMM7 TOP2A TOPBP1 TOR1AIP2 TOX3 TP53BP2 TP53I3 TP53INP1 TPD52 TPD52L1 TPGS1 TPGS2 TPI1 TPM1 TPM2 TPM3 TPM4 TPPP3 TPR TPSB2 TPT1 TPX2 TRA2B TRAF1 TRAK1 TRAM1 TRAP1 TRAPPC6A TRIB3 TRIM29 TRIM31 TRIM47 TRIM54 TRIM56 TRIM7 TRIR TRPV6 TSC22D1 TSC22D3 TSG101 TSPAN1 TSPAN13 TSPAN3 TSPAN8 TSPO TSSC4 TSTD1 TTC3 TTR TTYH1 TUBA1A TUBA1B TUBA1C TUBA4A TUBB TUBB2A TUBB2B TUBB3 TUBB4B TUBB6 TUFM TUSC3 TXN TXNDC17 TXNIP TYMP TYMS TYROBP TZMP1 U2SURP UACA UBA52 UBAP1 UBB UBC UBD UBE2C UBE2K UBE2N UBE2Q1 UBE2S UBE2T UBE2V1 UBL3 UBL5 UBXN4 UCHL5 UGT2A3 UGT2B15 UGT8 UHMK1 UHRF1 UNG UPF2 UQCC2 UQCC3 UQCC5 UQCR10 UQCR11 UQCRB UQCRC1 UQCRFS1 UQCRH UQCRQ URI1 USP53 VAMP8 VAPA VASN VCAM1 VCAN VDAC1 VDAC2 VEGFA VGLL3 VGLL4 VIL1 VILL VIM VMP1 VNN1 VNN2 VPS13B VPS35 VRK1 VSIG2 VSIR VSTM2L VTCN1 VTN VWA1 WAPL WASF2 WASL WDR1 WDR13 WDR45B WDR76 WDR83OS WEE1 WFDC2 WIPF2 WNK2 WNT7B WSB1 WTAP WWP1 WWTR1 XIAP XPO1 XRCC4 XRCC5 XRCC6 XRN2 YBX1 YIPF3 YIPF4 YIPF6 YME1L1 YWHAB YWHAE YWHAG YWHAH YWHAQ YWHAZ YY1 ZBTB7A ZC3H12C ZC3H15 ZDHHC20 ZFAND2A ZFAND3 ZFAND5 ZFP36 ZFP36L2 ZG16B ZKSCAN1 ZMYND8 ZNF106 ZNF117 ZNF148 ZNF292 ZNF503 ZNF608 ZNF638 ZNF706 ZNHIT1 ZNRD2 ZSWIM4 ZWINT ZYX

Column: mmc2.xlsx-S3_Epi_c0_gene-Table_S3
Genes (964): ABHD17C ABHD2 ABHD3 ABLIM1 ACAP2 ACBD3 ACBD5 ACSL3 ACSL5 ACTB ACTN4 ACTR2 ACTR3 ADAM10 ADAM8 ADAM9 ADAP1 ADAR ADD3 ADGRF1 ADGRG6 ADIPOR1 ADIRF ADSS2 AGO2 AGR2 AGR3 AHNAK AHNAK2 AHR AIDA AK4 AKAP1 AKAP11 AKAP12 AKAP13 AKAP9 AKR1B10 ALCAM ALDH3B1 ALDOC ANG ANKIB1 ANKRD11 ANKRD12 ANKRD36C ANKRD37 ANO1 ANTXR2 ANXA1 ANXA11 ANXA2 ANXA3 AOC1 AP2B1 AP3S1 APLP2 APOL1 APP ARCN1 AREG ARF1 ARFGAP3 ARHGAP18 ARHGAP21 ARHGAP27 ARHGAP32 ARHGAP5 ARHGEF12 ARHGEF35 ARID4B ARL4A ARL6IP5 ARLN ARPC1A ARPC1B ARPC2 ARPC5 ASAP2 ASH1L ASPH ASS1 ATF3 ATL3 ATP1B1 ATP2B4 ATP6AP2 ATP6V0C B2M B3GNT3 B4GALT4 BACE2 BAG3 BAIAP2 BAIAP2L1 BAZ1B BBX BCAS1 BCL2L1 BECN1 BHLHE40 BLCAP BMP4 BMPR2 BNIP3L BPNT2 BROX BSG BTN3A2 BZW1 C19orf12 C19orf33 C1GALT1 C6orf132 CA9 CACYBP CALM1 CALR CALU CAMK2D CAMK2N1 CANT1 CANX CAP1 CAPN2 CAPN5 CAPN8 CAPZA1 CAPZB CAST CAVIN1 CAVIN3 CBX3 CCDC186 CCDC47 CCDC68 CCND1 CCNG2 CCNI CCPG1 CD164 CD2AP CD46 CD55 CD59 CD82 CD99 CDA CDC42 CDC42BPA CDC50B CDCP1 CDH1 CDHR2 CDHR5 CDKN2A CEACAM1 CEACAM5 CEACAM6 CEACAM7 CEBPG CEMIP CEP350 CERS6 CES2 CFB CGN CHML CHMP2B CHMP4C CHORDC1 CHP1 CHPF CIAO2B CIB1 CLCN3 CLDN12 CLDN15 CLDN18 CLIC3 CLIC5 CLINT1 CLSTN1 CLTB CLTC CMBL CMPK1 CMTM6 CNBP COL17A1 COL6A1 COPA CORO2A COXFA4L2 COXFA4L3 CPD CPNE3 CRABP2 CREB3L1 CREBRF CRIP1 CSDE1 CSNK1A1 CSNK2A1 CST3 CST6 CSTB CTBP2 CTNNA1 CTSE CTSZ CTTN CUX1 CXADR CXCL14 CXCL5 CYP2S1 CYP3A5 CYP4F3 CYP51A1 CYRIB DAAM1 DARS1 DBNDD2 DCBLD2 DDR1 DDX6 DDX60 DEK DEPP1 DERL1 DGAT1 DGKH DHCR7 DHRS7 DHRS9 DHX36 DIAPH1 DNAJA4 DNAJB1 DNAJB11 DNAJC1 DNAJC21 DNAJC3 DNM2 DPYSL2 DSC2 DSG2 DSP DST DSTN DUSP6 DYNC1I2 DYNC1LI2 DYNLRB1 DYNLT3 EBP ECM1 EEF1A2 EEF1G EFCAB14 EFHD2 EFNA1 EFNB1 EFNB2 EFR3A EGLN3 EHF EI24 EID1 EIF1AX EIF2AK1 EIF2AK2 EIF2S2 EIF2S3 EIF3A EIF3E EIF3H EIF4A2 EIF5B ELOVL1 EMB EMP1 EMP2 ENDOD1 ENO1 ENO2 EPB41L1 EPCAM EPRS1 EPS8 EPS8L1 ERBB3 ERBIN EREG ERGIC1 ERLEC1 ERO1A ERRFI1 ESRP1 ESYT2 EZR F11R F3 FA2H FAM114A1 FAM120A FAM120AOS FAM13A FAM162A FAM3C FAM91A1 FBXO2 FDPS FER1L6 FERMT1 FGD4 FHL2 FLNB FNBP1L FNDC3B FOS FOXO3 FOXP1 FOXQ1 FSCN1 FTH1 FUT3 FXYD3 FXYD5 G3BP2 GALE GALNT1 GALNT3 GALNT5 GALNT7 GAPDH GATAD1 GCC2 GCNT3 GFPT1 GID8 GIPC1 GJB3 GLG1 GLO1 GNAQ GNAS GNB1 GOLGA4 GOLGB1 GOLM1 GOLM2 GPI GPRC5A GSN GTF2I GUK1 GULP1 H1-0 H1-2 H2AC6 H2BC5 H3-3A HACD2 HACD3 HDAC2 HDLBP HEBP2 HEPH HIGD1A HK2 HLA-A HLA-B HLA-C HM13 HMGB1 HMGCS1 HOOK3 HPGD HSD17B11 HSD17B12 HSP90AA1 HSP90AB1 HSP90B1 HSPA1A HSPA1B HSPA5 HSPA6 HSPA8 HSPD1 HSPH1 HTATIP2 HYOU1 IARS2 ID1 IDI1 IDS IFI27 IFI6 IFNAR1 IFRD1 IFT172 IGF2BP2 IGFBP2 IGFBP4 IK IL13RA1 IL1R2 IL1RAP IL2RG INO80C INPP4B INSIG1 INSR ISG15 ITGA2 ITGA3 ITGA6 ITGB1 ITGB4 ITGB8 ITPR3 ITPRID2 ITPRIPL2 JPT1 JSRP1 JUP KCNK1 KCNK6 KCNN4 KDELR1 KDELR2 KDELR3 KDM5B KDM7A KHDRBS1 KIF5B KLF3 KLF4 KLHL24 KLK10 KLK11 KLK6 KLK7 KLK8 KMT2A KMT2E KPNB1 KRAS KRT16 KRT17 KRT6B KTN1 LAMA3 LAMB3 LAMC2 LASP1 LDAF1 LDHA LEMD1 LGALS3 LGALS3BP LIMS1 LIPH LLGL2 LMAN1 LMAN2 LMO4 LMO7 LNPEP LNPK LPCAT4 LPGAT1 LPIN2 LPP LRATD2 LRP10 LRRC1 LRRC8A LRRFIP1 LSR LTAP1 LY6D LY6E LY6K LYPLA1 MACC1 MACF1 MACROD2 MAD1L1 MAGT1 MAL2 MALL MAP3K13 MAP3K2 MARCKSL1 MBNL2 MBOAT2 MDK MET METTL27 MFGE8 MFSD6 MGAT5 MGLL MIA MIB1 MIDN MIF MIMS2 MINDY2 MISP MKNK2 MLPH MMADHC MMP23B MMP28 MORF4L1 MPZL2 MROH6 MSLN MSMO1 MT-CO1 MT-CO2 MT-ND2 MT-ND4 MT-ND5 MTDH MTIF3 MTPN MUC1 MUC12 MUC13 MUC16 MUC17 MUC20 MUC3A MUC4 MUC5AC MUCL3 MXD1 MXI1 MYEOV MYH14 MYL12A MYO5B MYO6 MYOF N4BP1 N4BP2L2 NAPG NAPRT NBDY NBL1 NBR1 NCKAP1 NDRG1 NDUFB9 NEBL NECTIN4 NEK7 NET1 NFE2L1 NHERF2 NIBAN2 NME2 NMU NPDC1 NPEPPS NPTN NQO1 NR2F6 NRP2 NSD3 NT5C3A NT5E NUCKS1 NUDT4 OAS1 OCIAD2 ONECUT3 OSBPL1A OXR1 P4HA1 P4HA2 P4HB PADI1 PAFAH1B2 PAG1 PAK2 PAM PAQR8 PARD6B PARP14 PARP4 PCDH1 PCDH7 PCMTD1 PDCD6IP PDGFA PDIA3 PDIA4 PDIA6 PDZD8 PERP PGAM1 PGK1 PGM2L1 PHACTR2 PHACTR3 PHF20L1 PHGR1 PHLDA3 PI3 PIAS1 PICALM PITX1 PKIB PKM PKN2 PKP3 PLAAT2 PLAAT3 PLAC8 PLAT PLBD1 PLEC PLEK2 PLEKHA1 PLOD3 PLP2 PLS1 PLS3 PMEPA1 PODXL POF1B POP4 PPCS PPDPF PPFIA1 PPIB PPIG PPL PPP2R5A PPP2R5E PPP3CA PRAP1 PRELID3B PRKCI PRPF40A PRPF6 PRR13 PRR15L PRRC2C PRXL2A PSCA PSMA6 PSMA7 PSMD1 PSORS1C2 PTBP3 PTGDS PTGS2 PTK2 PTK6 PTMA PTP4A2 PTPN12 PTPRF PTTG1IP PYGB QSOX1 RAB11A RAB11FIP1 RAB14 RAB22A RAB25 RAB27B RAB2A RAB3B RAB40B RAB6A RABGAP1L RAC1 RAD21 RAD23A RALA RALBP1 RASSF6 RB1CC1 RBCK1 RBMS1 RBPJ RDH10 REEP3 RESF1 RHOA RHOD RHPN2 RIOK3 RMND5A RNASET2 RND3 RNF103 RNF128 RNF13 RNF141 RNF149 RNF213 RNF39 RNMT ROCK1 RPN1 RPN2 RRAS RRBP1 RSF1 RTN3 RTN4 S100A10 S100A14 S100A16 S100A4 S100A9 S100P SAA1 SAMD9 SAV1 SBDS SC5D SCAMP1 SCAMP2 SCARB2 SCCPDH SCD SCEL SCIN SCP2 SDC1 SDCBP2 SDR16C5 SEC62 SELENOS SEMA3B SEMA3C SEPTIN2 SEPTIN7 SERINC1 SERINC2 SERINC3 SERINC5 SERPINB5 SERPINE2 SERPINH1 SESTD1 SET SFN SFTA2 SGPP2 SH3BGRL2 SH3BGRL3 SH3KBP1 SHROOM3 SINHCAF SKAP2 SLC16A1 SLC16A3 SLC20A1 SLC2A1 SLC35A3 SLC35E1 SLC39A10 SLC39A4 SLC44A1 SLC44A4 SLC50A1 SLC5A3 SLC6A14 SLC6A20 SLC6A8 SLC7A11 SLCO4A1 SLK SLPI SMARCE1 SMIM14 SMIM31 SNCG SNX6 SNX9 SORL1 SOX4 SP100 SPATS2L SPCS2 SPINT2 SPOPL SPRR1B SPRR3 SPTBN1 SPTY2D1 SQLE SRD5A3 SRI SRP72 SRP9 SRPRA SRRM1 SRRM2 SSR3 ST13 ST14 ST3GAL1 STAG2 STARD10 STAU1 STEAP2 STEAP4 STK24 STK39 STS SUCO SUMO2 SUMO3 SUN1 SVIP SYAP1 SYNGR2 SYPL1 SYTL2 TAF7 TAGLN2 TALDO1 TAOK1 TAP1 TAX1BP1 TBL1XR1 TCAF1 TCEA1 TCF7L2 TDP2 TENT5A TFF1 TFF2 TFF3 TFRC TGM2 TGOLN2 THOC2 TIMP1 TIMP2 TJP1 TLE5 TM4SF5 TM9SF2 TM9SF3 TMBIM1 TMBIM4 TMBIM6 TMC5 TMC6 TMCO1 TMED10 TMED3 TMED4 TMED7 TMEM106B TMEM123 TMEM141 TMEM165 TMEM167A TMEM181 TMEM248 TMEM265 TMEM45B TMEM50A TMEM54 TMEM65 TMEM87A TMF1 TMOD3 TMPRSS4 TNFRSF11B TNFRSF21 TNFRSF6B TNNT1 TNRC6B TNS4 TOB1 TOMM20 TOMM6 TOR1AIP2 TOX3 TPD52 TPI1 TPM3 TPM4 TPR TPT1 TRAK1 TRAM1 TRIB3 TRIM29 TRIM31 TRIM56 TSC22D3 TSG101 TSPAN1 TSPAN13 TSPAN3 TTC3 TUBA4A TUBB3 TXNIP U2SURP UACA UBE2Q1 UBE2V1 UBL3 UBXN4 UHMK1 URI1 USP53 VAPA VDAC1 VDAC2 VEGFA VGLL4 VIL1 VILL VPS35 VSIG2 VSIR VSTM2L WASF2 WASL WDR45B WFDC2 WIPF2 WNT7B WSB1 WWP1 XIAP XRCC5 YIPF3 YIPF4 YIPF6 YWHAB YWHAG YWHAZ YY1 ZBTB7A ZC3H15 ZDHHC20 ZFAND2A ZFP36L2 ZG16B ZKSCAN1 ZMYND8 ZNF106 ZNF148 ZNF292 ZNHIT1

Column: mmc2.xlsx-S5_coefficient-Table_S5
Genes (6): APOL1 CLDN18 COXFA4L3 FXYD3 LMO7 SLC2A1
